Gene lists read by software from the paper's tables and supplementary files (Rummagene). Names were converted to human gene symbols, whatever the organism studied; row order is not kept.

Genes (9): CAMK2B, CCBE1, EIF4A3, HYI, MAPK12, PDE5A, RILPL1, STK11IP, USF2
Column: mmc6.xlsx-Table_S4-Unnamed_6

Paper: PMC11577233
